Gene lists read by software from the paper's tables and supplementary files (Rummagene). Names were converted to human gene symbols, whatever the organism studied; row order is not kept.

Genes (7): ARG2, DAPK1, FOXO1, RCC2, RPL37, STAT3, TLR2
Column: main.nxml--Target_genes
Caption: and atherosclerosis [163].Summary of miRNA and LncRNA in air polution can be found on **Table 4**  List of relevant studies in air pollution and ncRNAs from 2014 to presentHigh-mobility group chromatin proteinsZeb1RPL37FOXO1Twist1TLR2ARG2Smad1DAPK1Zeb1 miR-204RCC2p53STAT3

Paper: PMC7767735
